Paper: PMC7078223
Gene lists read by software from the paper's tables and supplementary files (Rummagene). Names were converted to human gene symbols, whatever the organism studied; row order is not kept.

Column: 41598_2020_61676_MOESM16_ESM.xlsx-Sheet1-Ensembl_Gene_ID
Caption: Supplementary Dataset 15
Genes (84): LIN28A YBX2 SRSF9 HNRNPH2 ESRP2 RBMS1 MSI1 SRSF3 A1CF RBM42 SRSF5 SART3 FXR1 RBM28 ENOX1 QKI ESRP1 RBM47 KHDRBS1 PABPC4 HNRNPCL1 RBM24 PABPC1 SRSF2 TRA2B RALY G3BP2 HNRNPA2B1 HNRNPL CELF4 YBX1 FXR2 TARDBP SFPQ CPEB2 CPEB4 SRSF10 PCBP1 TIA1 ZCRB1 HNRNPK FMR1 SRSF7 PPRC1 SNRPA KHDRBS3 RBM45 MATR3 PABPN1 RBM4 DAZAP1 PTBP1 SRSF6 PCBP2 TUT1 HNRNPA1 RBMS3 RBM6 FUS RBM5 ELAVL1 ANKHD1 ZC3H14 KHDRBS2 CNOT4 ZNF638 IGF2BP3 PABPC5 RBM41 SAMD4A IGF2BP2 RBM46 ZC3H10 RBM3 HNRNPC PABPC3 SNRNP70 SRSF1 U2AF2 CELF5 RBFOX1 CELF6 HNRNPLL MBNL1

Column: 41598_2020_61676_MOESM16_ESM.xlsx-Sheet1-RBP
Caption: Supplementary Dataset 15
Genes (83): CPEB2 RBM3 DAZAP1 PCBP3 A1CF ZNF638 RBM5 YBX2 ANKHD1 U2AF2 CELF6 MATR3 HNRNPLL KHDRBS1 SRSF9 ESRP2 SRSF1 RBM24 PABPC1 PCBP1 HNRNPH2 HNRNPL SRSF2 TUT1 CPEB4 RBM6 RBM4 SNRPA TARDBP HNRNPC PABPN1 KHDRBS3 PTBP1 HNRNPK RBM45 RBMS1 CELF4 ENOX1 HNRNPA2B1 SNRNP70 IGF2BP2 RBM28 TIA1 RALY G3BP2 PPRC1 RBM41 CNOT4 PABPC4 SRSF10 HNRNPCL1 FXR2 KHDRBS2 HNRNPA1 ZCRB1 RBM47 RBM46 RBM42 CELF5 FMR1 SRSF7 RBM8A FXR1 ZC3H14 RBM38 ESRP1 RBMS3 MSI1 QKI PABPC5 PCBP2 SFPQ IGF2BP3 YBX1 FUS SART3 ZC3H10 SAMD4A RBFOX1 MBNL1 LIN28A PABPC3 HNRNPA1L2
